Paper: PMC4618835
Source: Rummagene, which extracts columns of genes from supplementary tables. Genes are given as human symbols even where the study used another organism, and not in the table's order.

Column: mmc6.xlsx-E_Target_loci_annotation_mm9-target; mmc6.xlsx-E_Target_loci_annotation_mm9-peak_TFBS_sum_SOX2_OCT4_NANOG_3
Caption: < 0.05, Fisher’s exact test of OCT4-SOX2/NANOG elements were found in cluster 2 genes (**Table S6**)  Table S6. Distribution of Oct4-Sox2/Nanog Elements in the Loci of Target Genes, Related to Figure 5Shown is the distribution of the composite Oct4-Sox2/Nanog elements in the loci of target genes analyzed in this study. The table on the right is a summary of the data, specifying the level of detection of the composite element in the gene loci (aggregated for OCT4/SOX2/NANOG transcription factors (TFs) and the respective subtypes of the composite element). The results of the Fisher’s exact test for the genes from clusters 1 and 2 are shown at the top
Genes (16): BMP4, CTCF, ESRRB, JARID2, KLF4, LIN28A, MBD3, NANOG, NR5A2, REST, SALL4, TBX3, TCL1A, WDR5, ZFP57, ZSCAN10
